Paper: PMC8147030
Source: Rummagene, which extracts columns of genes from supplementary tables. Genes are given as human symbols even where the study used another organism, and not in the table's order.

Column: jpm-11-00363.nxml--Gene_Signature_Name
Caption: GO terms ‘protein binding’ and ‘cytoplasm’. We also identified the top 12 hub genes (**Table 2**)  Topological parameters for the twelve potential hub genes of the PPI networkPTPRCITGAMIL10TYROBPITGB2CCR5ITGAXCSF1RLILRB2CXCR4STAT3CYBB
Genes (12): TYROBP, ITGAX, CSF1R, STAT3, CXCR4, ITGAM, CYBB, IL10, ITGB2, CCR5, LILRB2, PTPRC
